Gene lists read by software from the paper's tables and supplementary files (Rummagene). Names were converted to human gene symbols, whatever the organism studied; row order is not kept.

Genes (249): CHD1 RBBP8 ADD3 NEDD4L CD24 DDR1 CCNA2 TM4SF4 SGSM3 NELL2 TFPI2 MGLL CDKN3 APMAP GMNN IRS1 SUSD6 FOXM1 STC1 CAPS MYLK TUBA8 ARSA PRSS8 PTP4A1 PPOX ABCC5 FOXJ1 HSD17B1 NMU WDR45 CLK1 FKBP5 PRODH NR3C1 TK1 CITED1 MKI67 CA12 TPR RRBP1 GNG4 GRB7 AZIN1 GFRA1 FGF18 SPINT1 SRRM2 ZBTB18 IL24 ERBB2 PLOD2 CENPF CYB5A CSE1L PIP TPD52 RAB31 PLP2 MAT1A HBG1 MYBL2 INPP5J UNG ALYREF SLC30A1 LDLRAD4 AREG FAM107B SIAH2 CKS2 SELENBP1 ST6GALNAC2 TYMS PLXNB2 ERBB3 G6PD ANXA9 RBM6 DTNA TFF1 CYP1B1 ANKMY1 HPRT1 SLC1A4 DLGAP5 AURKA ITGB5 CTSF KMT2C TFF3 ADCY6 ATP8B1 MAPT B4GALT1 UBE2C PDLIM1 PHLDA2 TIAM1 ADM CLDN4 ALDH4A1 SEL1L SVIL SYT1 TMPO RGS2 COX6C LDHA ATP5F1D JADE3 ANOS1 SBF1 VKORC1L1 GOLGA8A AMPH PCLAF NUDT21 CELSR1 FOS NUMA1 SERPINA1 WFDC2 MPP2 PSCA NEK2 TXNIP FABP5 LIMK2 S100A10 CYP2J2 TRAFD1 CD55 CA8 TRIB2 OLFM1 BTG2 RETREG3 TSPO ALB KIF23 SHOC2 SMAD1 ZXDC RHOB PERP MGP MBOAT2 MCM2 AKAP13 BUB1B SRSF5 IGFBP5 SFI1 CLSTN3 FTL STOM CTNNB1 IGSF3 ATP9A CTPS1 SF1 ATP8A1 MT-CYB LGALS1 FN1 SCD ILF3 ZWINT SERPINA6 RRM2 CD59 MB CLN8 DSTYK DDX17 PSMD1 IGF1R SERPINA4 NHERF1 CDC25B TACC3 GPI PTPN13 SCARB1 NDRG1 LAMA3 SLC16A1 LPIN2 ETV6 IGFBP7 TOP3B PRC1 CTNND1 PBXIP1 IGFBP4 DUSP4 BIK DHCR7 EGLN2 HMGB2 NCOA1 CREB3L4 MYB CD9 MT-ND5 PLPP2 MUC1 EMP2 TFAP2B ITGB4 TST MYBL1 ZKSCAN1 MT-ND1 CELSR2 SORBS3 S100P SEMA3B PMP22 SLC1A1 RUNX1 EGR3 EBP CLU SLC39A6 BAMBI ANXA1 LENG8 PPP1R3C ME1 SGMS1 CHD3 ELOVL5 ZFHX3 GGH OMA1 IER3 PDZK1 PBX1 STMN1 PHLDA1 MANBA PATJ STS PAICS CYB5R1 HDAC10 MCM6
Column: bcr2593-S1.XLS-333_probes_temporal_genes-Unnamed_1
Caption: The expression of putative tamoxifen-regulated genes in the ER-positive cell lines ZR-75-**1**  Additional file 1Lists of differentially expressed genes. Microsoft Excel Workbook containing probe and gene names, plus Ensembl identifiers and mean fold changes for the 333 significantly differentially expressed probes. Also provided are lists of the 50 most changed genes at the five timepoints following treatment with tamoxifen  Click here for file

Genes (237): SPINT1 HDAC10 GFRA1 RHOB ANXA9 IER3 ALB PRODH ADCY6 CKS2 NHERF1 ADD3 IGFBP5 ZXDC LAMA3 PDLIM1 NEDD4L NELL2 LDHA HMGB2 TRAFD1 CAPS LIMK2 IRS1 S100P ATP8A1 DHCR7 PBXIP1 PLP2 TTLL12 PPP1R3C GRB7 CTNNB1 CD59 FOXM1 ITGB5 ERBB3 MCM6 LPIN2 MAT1A PCLAF UBE2C S100A10 SF1 TMPO GPI JADE3 CENPF CLU CTNND1 AMPH CLSTN3 CHD1 PTP4A1 PPOX ALYREF PLXNB2 CYB5A DLGAP5 SYT1 CDKN3 CTPS1 SLC16A1 OMA1 BUB1B ARSA STOM PMP22 PAICS PTPN13 WFDC2 FTL MGP MYB RGS2 MYBL2 CDC25B STS NUDT21 NUMA1 RBM6 GOLGA8A MGLL SVIL ELOVL5 SRSF5 TRIB2 DDX17 CLK1 SIAH2 DUSP4 STC1 NMU MPP2 FN1 CYP2J2 AZIN1 SELENBP1 LDLRAD4 TM4SF4 MCM2 ATP9A PRSS8 CLDN4 ME1 MKI67 STMN1 AREG CELSR2 ILF3 HBZ SHOC2 SGSM3 SLC1A1 MYLK TYMS GGH SERPINA1 RAB31 FAM107B PSCA G6PD MBOAT2 EGR3 CITED1 B4GALT1 BAMBI FGF18 NEK2 ADM ANKMY1 INPP5J ATP5F1D TOP3B SORBS3 PSMD1 NCOA1 PHLDA2 SRRM2 SFI1 IGFBP7 SEL1L KIF23 DSTYK CA12 IGSF3 APMAP TFPI2 ST6GALNAC2 RBBP8 SCARB1 CELSR1 BIK OLFM1 GMNN WDR45 ALDH4A1 ANOS1 TFAP2B ZKSCAN1 NR3C1 RRBP1 SLC39A6 RETREG3 PDZK1 ATP8B1 GNG4 CYB5R1 ANXA1 CLN8 MANBA DTNA CYP1B1 PHLDA1 CD55 AURKA PERP MB TACC3 TFF3 ZBTB18 TFF1 PIP IGF1R KMT2C PATJ TPR SLC30A1 ZWINT ZFHX3 SEMA3B CHD3 FOS PLPP2 RUNX1 SLC1A4 FKBP5 HPRT1 EBP MAPT CTSF LENG8 SMAD1 CA8 LGALS1 TPD52 CCNO ITGB4 FOXJ1 BTG2 TST IGFBP4 TK1 PLOD2 CSE1L ETV6 COX6C IL24 ERBB2 MYBL1 RRM2 CCNA2 TIAM1 AKAP13 HSD17B1 CD9 SUSD6 MUC1 NDRG1 PBX1 SBF1 ABCC5 SCD ASL CREB3L4 SERPINA4 SERPINA6
Column: bcr2593-S1.XLS-333_probes_temporal_genes-Unnamed_3

Genes (88): SLC1A1 PRODH IGFBP5 CLDN4 OLFM1 NELL2 ATP9A ATP5F1D CAPS ALB SERPINA1 PDZK1 SLC30A1 PATJ CD55 ERBB2 MGLL DDX17 NHERF1 AREG CHD3 PBX1 HMGB2 FGF18 NEK2 TXNIP GNG4 GFRA1 ZKSCAN1 CKS2 TPR MGP SERPINA4 FKBP5 AKAP13 NDRG1 MAT1A MYBL1 TFF3 EBP CLSTN3 MT-ND1 ABCC5 GGH RRBP1 B4GALT1 FOS PRC1 TUBA8 PHLDA2 FOXJ1 SERPINA6 IGFBP4 DUSP4 SF1 PIP UNG ATP8A1 SELENBP1 SCD HSD17B1 S100A10 AMPH FABP5 MT-ND5 CDKN3 EGR3 CLN8 CYP1B1 MB PRSS8 HBG1 CTNNB1 MUC1 RUNX1 ANXA9 PLPP2 TFF1 STC1 FTL PSCA CLU IER3 BUB1B RAB31 CITED1 EGLN2 UBE2C
Column: bcr2593-S1.XLS-lists_of_50_most_changed-Gene_Symbol

Genes (81): ZKSCAN1 NEK2 ERBB2 HBZ AKAP13 UBE2C ATP9A RAB31 CD55 TPR TFF1 PRODH SLC30A1 TFF3 STC1 NELL2 DDX17 FOXJ1 AREG IER3 ANXA9 FTL FGF18 CLU PLPP2 GGH SERPINA4 DUSP4 PHLDA2 CYP1B1 MUC1 SLC1A1 SF1 PRSS8 CCNO RUNX1 GFRA1 CKS2 S100A10 CITED1 FKBP5 ATP5F1D ATP8A1 CLSTN3 CLN8 EGR3 MB GNG4 CLDN4 IGFBP4 CAPS MGLL BUB1B ABCC5 RRBP1 HMGB2 EBP PSCA MYBL1 PBX1 SCD CDKN3 AMPH NDRG1 PIP FOS PDZK1 SERPINA6 MGP CHD3 HSD17B1 OLFM1 SELENBP1 SERPINA1 PATJ ALB B4GALT1 MAT1A IGFBP5 NHERF1 CTNNB1
Column: bcr2593-S1.XLS-lists_of_50_most_changed-Ensembl_ID

Paper: PMC2917034
